Gene lists read by software from the paper's tables and supplementary files (Rummagene). Names were converted to human gene symbols, whatever the organism studied; row order is not kept.

Genes (1140): ZHX2, SALL1, TAF6, LDB1, TP53, CHD1, FOXA2, FOXP1, EP300, NFKBIA, TFAP2B, MLLT1, ZNF689, CREB1, ELF5, ZBTB16, ZFR, DCP1A, PLRG1, ENO1, LMO3, STAT6, GTF2E2, ZNF107, CIITA, HDAC1, BAZ1A, PATZ1, MAFK, KEAP1, CTNNB1, LMX1B, DLX4, CIZ1, ILF2, NCALD, TTLL5, ESRRA, ZNF567, NFYC, PROP1, PAX1, TGFB1I1, RFXANK, GTF2E1, ZNF8, SREBF1, KAT7, BCLAF1, ADNP, SHOX, ETV1, RBL1, E2F1, MED27, SNAI1, ATF6, SAFB, ZBTB7B, HLTF, MED12, TRIP6, PLAGL2, TAF2, SIX4, NFIL3, CTCF, ZBTB33, HOXA1, SOX30, KLF3, ZNF106, TRIM22, ILF3, CRIP1, MYB, RFX2, TRIP13, DLX2, MZF1, MNDA, NR1D1, TAF4, PITX2, TFAM, FHL1, HDAC4, LHX1, MEOX2, HOXB13, SRF, NKX2-1, CDR2, KCNIP1, EOMES, PRRX2, IFT172, MXI1, PRDM1, MAFB, PDX1, AFF4, PBX2, KMT2C, ZNF133, HEY1, CBX7, PTTG1IP, AMOT, FOSL1, CDK8, YEATS4, ETS1, TRIM21, NHLH1, TAF5, GTF3C5, IKZF1, KLF6, ELK4, ZBTB11, CBFA2T2, THRB, SSRP1, BATF3, ST18, RNF2, RBBP5, CBX2, DR1, SIX1, IRF9, MYCBP, SUB1, ZNF33A, TRIM69, MEIS2, ARNT2, HAND2, KCNIP2, ATF6B, HIF3A, NR2F6, KLF10, GTF2A1L, OLIG3, ZNF44, MIER1, HOXD11, FOXL2, ERCC3, BATF, ZNF282, KDM4B, TBX2, FOXC1, ESR1, ZNF337, UHRF2, RCOR2, AIRE, TEAD2, CBX4, CUX1, BLZF1, BTBD1, TLX1, TAF4B, GTF2A2, SOX11, ZNF431, MEIS1, ELF2, ERG, ELF4, RNF135, PAX7, SATB2, ZIC3, E2F6, BAZ2B, ZNF473, EHF, PREB, NCOA2, ETV7, ZNF410, HOXB3, ENC1, HEY2, FOXN3, FOXH1, CBX3, ZBTB24, TAF15, ZNF7, CUX2, ZFP2, NKX3-1, ZBTB6, CNOT4, SIAH1, IRF1, LHX2, ZNF605, EGR4, ZNF646, ETV6, TONSL, ZNF653, E2F5, BNC2, IKZF5, NCOA1, MSX2, NR0B2, SAMD4B, MYBL1, BLOC1S1, NAB1, MYOG, ZNF148, AR, SMAD9, SOX6, SMARCB1, IKZF4, SMARCA4, POU3F3, SMAD3, MAFG, NFATC1, MED6, IRF3, RTRAF, USF1, MED23, TRIM17, NEUROD1, MTA1, ZNF71, RNF114, ZNF516, IRF7, FOXO4, ZHX1, CDK5, GTF2F2, PRDM4, CITED2, SOX9, BRF1, TUB, ZNF446, FOXL1, ZBTB18, ZNF382, FHL2, MSC, MXD1, ARID3A, NRIP1, UTF1, TRIP4, TRIM6, DLX3, KLHL1, CRX, DYNC2I1, SIM1, TCF19, TFAP2C, NKX2-2, MXD3, ZNF83, TMEM259, HESX1, ZNF350, MID1, ASH1L, LZTR1, SPEN, TRERF1, BTF3, ZKSCAN5, HOXA2, RNF41, TAF1C, ALX4, ZEB1, DBP, BHLHE40, ZNF354A, HMGB1, NCOA3, TIMELESS, PAX2, ERCC2, MLLT6, CDX4, POU3F1, ZNF384, IRF5, TAL2, ZNF746, ARIH2, KLF12, RNF8, UBR4, CCT4, GCM1, HNF4A, BARX2, KAT2B, ZNF585B, AHRR, CREBZF, HIVEP2, PMF1, ZXDC, GTF2I, NFX1, AKAP17A, NFE2L1, LYL1, MED15, ZNHIT6, L3MBTL1, CBX1, OSR1, TAF9, PLAG1, CSRP3, MYBL2, ASCL1, FOS, TCF7L2, WT1, TULP2, HOXC13, NEUROD6, MBD1, TFEC, CEBPD, HNF1A, SMAD1, XBP1, ZYX, RREB1, ATF3, AFF1, ADPGK, MECOM, POU3F2, IRF2, MAF, ZNF263, NR1I3, RNF144A, BCL11B, ZNF276, FIZ1, CBFA2T3, RNF14, BMI1, TFDP1, HOXC4, SSX3, ATF1, POU4F1, MLXIPL, CORO1A, TRIM5, SMARCA1, SMARCA5, SNW1, HIRA, PPARGC1A, MED24, MEF2D, SIX6, SUPT5H, RERE, OPTN, HSF4, MYF5, PCGF2, COPS5, TRIM9, NFKBIE, SSX2, VPS72, ZNF496, TCF20, HMGXB3, RUNX2, NR5A1, LMO2, KLF5, RIN3, KLHL3, VDR, BTBD2, PIAS2, POU2F2, KLF16, ZNF639, FOXP3, NR5A2, MAX, ZSCAN32, GATA3, TRIM41, HSF2, NMI, PHC1, SMARCC2, YAF2, NEUROD2, MLXIP, BCL6, SREBF2, ZIC2, ZNF341, ZNF675, SOX10, HPCA, PER1, TGIF1, GABPB1, KLF13, ZNF398, ETS2, STAT5B, SOX5, HOXD12, ZNF764, GTF3A, ZKSCAN7, ZSCAN16, DEAF1, GLI3, EN1, DPF2, FOXJ3, RUNX1, HIC1, LDB2, ATG4B, SATB1, PRDM16, EED, ATRX, HOXA11, RXRG, CHD3, KLHL41, GLI2, ZMYM6, CLOCK, CRIP2, ZBTB2, KAT6B, ATF7, EMX2, ARID1A, NR1D2, MLX, ZNF691, ZNF671, TAL1, ZNF274, NFIB, MAPK8IP1, MNT, SMAD7, BHLHE41, HOXB1, ERCC6, GTF3C2, CREB3L3, EN2, PLAGL1, MXD4, TEAD1, DPF1, NCS1, RCOR1, MEF2A, TLX2, STAT2, GTF2H3, TCEAL9, GLI1, NFKB1, NFIC, ZFP91, CFAP20, SUPT16H, MED21, HOXD10, CELF3, ZNF655, RXRB, HOXB8, CREB3L1, GATA4, NUFIP2, PRRX1, NFATC4, BACH2, C19orf25, SOX7, TBX4, MNAT1, TAF11, FOXE1, SART3, CNOT8, GATA2, KLHL26, MTF1, BAZ2A, JUNB, DLX5, ECD, MED7, HOXC8, YBX3, TRMT1, PPARG, SPI1, PER2, LHX4, EGR2, TRIM39, EGR1, BTBD3, NFE2, CREB5, TFE3, JUN, MEF2B, ATN1, ARID1B, HOXA5, ZEB2, FOXP4, NAB2, BRD1, PAX8, ZFPL1, NKRF, HOXA13, HIVEP3, PDLIM5, NR2C1, ZBTB21, ZNF45, RARA, GFI1, ZIC4, GTF2A1, RCVRN, HOXB9, TCEAL1, PROX1, PAX6, ZFP28, HHEX, NFATC2, TRIM62, RARB, ABT1, ZNF41, RNF4, ZNF208, ZNF219, TAF3, POU3F4, SOX4, TAF10, SCAND1, BCL6B, SETD1B, TRIP11, NR4A1, GATA1, HDAC8, BAZ1B, MEOX1, ZFP64, MED16, SERTAD2, POU1F1, KLHL12, KLF9, GTF3C4, HOXB4, CHD6, HOXB7, RBAK, ZMYND8, NFE2L2, ZNF593, BRD4, BANP, TRIM25, INSM1, TRIM29, RFX1, ZNF277, KAT5, ZKSCAN1, RBBP9, ZBTB17, GSC2, SP4, KLHL8, HSF1, PKNOX1, TSC22D3, CREBBP, CDX2, HOXB2, TFCP2, ALX1, RORC, ZDHHC17, PIAS4, TEAD3, SNAPC1, HMGA1, NRL, OTX2, TRIM3, HES1, AHR, TCF21, ZBTB7A, PML, TRIM13, ZSCAN21, NPAS2, GABPA, HLF, POU2F1, SOX13, SCMH1, TAF1A, ESRRB, ZNF239, NR1H3, UBTF, ZNF581, ZNF329, PPP1R13L, MLLT10, ZPR1, SP2, IRF4, TAF7, LHX9, ZNF232, BPTF, TP73, LIMA1, TRIM65, MID2, GTF2IRD1, RUNX1T1, TP53BP2, SUV39H1, ZBTB43, GTF2H4, FUBP3, HOXA3, SETDB1, HNF1B, NFKBIB, MYT1, NCOR1, EBF1, RLF, ZNF266, SPIB, BRDT, RFX4, ZNF205, CREM, ZBTB1, ZNF74, CREB3L4, MYOD1, REL, NRF1, GTF3C1, LMX1A, CEBPA, ID2, ZNF768, SMAD5, TBX5, CSRP2, TRIM24, CREB3, RAX, BCL11A, SRY, ZNF557, HOXA9, ZNF174, HMGB2, RNF141, KLF8, TAF12, SOX1, ZNF202, CEBPB, STAT1, EYA2, RBPJ, MTF2, FEM1A, MED17, TAF13, HMG20B, ELK1, PAX3, TRIM31, ZNF165, NR0B1, FOXG1, SUPT3H, EZH2, ID3, TMF1, HOXC9, KLF11, RCOR3, TRIM33, HOXA7, ARNT, HDAC2, TFAP2A, KLHL5, LDOC1, TFDP2, TRIM16, SUPT20H, REST, ZNF417, EPAS1, NFAT5, SOX3, ELK3, ONECUT1, CHD4, NFIX, TSC22D4, JUND, NEUROG1, ZNF91, ZFP36, FLI1, CEBPG, TFEB, NR6A1, AKAP9, LMO1, ARID5A, PGR, HOXD8, IRF8, VGLL1, TFB1M, MIS18BP1, MYCN, ZRANB2, MECP2, KMT2A, MED26, JARID2, RORA, ESR2, ZNF670, SIAH2, OTX1, PPARD, FOXO1, HPCAL1, SF1, RB1, SNAPC2, SNAPC4, NFIA, ZNF423, HMGA2, PBX3, CIC, RAX2, KAT2A, E4F1, SPDEF, DDIT3, TRIOBP, CBX5, GTF2H1, SOX18, KLF1, HEYL, POU2F3, JDP2, NFKB2, TAF1, SMAD4, RNF115, SIX2, ZBTB48, ANP32A, MED1, FOXK2, FOXA1, TCF12, ZSCAN4, RRN3, KLF4, ATXN2, ARC, STAT4, ZNF136, NFRKB, THRAP3, ZSCAN9, TCERG1, PPARA, SMAD2, LMO4, ZNF10, NR1I2, TBX19, MYCL, ATF2, TP63, TEF, MYBBP1A, ETV4, ZBTB14, SETBP1, COPS2, TCF7L1, NR1H4, FOXP2, DENND4A, EYA3, POU5F1, PAWR, TAF6L, HOXC10, TRPS1, PSMC5, SSX4, SMARCA2, HIC2, ETV5, CEBPZ, TAF5L, RUNX3, NKX2-5, ASH2L, HOXA10, SOX2, ZBTB45, KAT6A, RXRA, SOX17, PRDM2, SAP30BP, ZMYM5, FOXD3, GTF2B, MAFF, WIZ, LSR, ELF1, BRD2, ZMYND11, EYA1, ZNF334, CCDC88B, BMAL1, NFYB, FHL5, RUFY3, INTS4, SRA1, MBD4, GFI1B, DRAP1, ZNF331, ZNF197, PKNOX2, MTA2, GATA5, ATF5, CDX1, ZNF76, SIN3B, RING1, SP1, GATA6, TWIST1, HAND1, KBTBD7, TADA2A, ZNF235, ZFAND5, KLF2, E2F2, KLHL42, FOXF2, CEBPE, ZNF101, AATF, ZFPM2, FOXS1, FUBP1, ID4, HOXD4, PFDN5, ZNF135, PAX5, ZSCAN20, RFX3, ASCL2, MEFV, MLLT3, ISL2, HIVEP1, ZNF558, BRD3, OLIG2, PAXIP1, TEAD4, SP3, OTUD7B, PHF21A, NR3C1, CAND1, GTF2H2, HNF4G, NR4A2, MYF6, ZNF142, GTF2F1, KDM5B, E2F4, SLC33A2, ZNF559, FOXO3, ID1, SRCAP, ELF3, HSF2BP, KDM3B, HSFX1, LITAF, ZNF426, SNAPC3, PURA, FOXM1, NCOR2, CITED1, NACC1, CNOT3, NR4A3, MITF, PIAS1, TLX3, IVNS1ABP, SIM2, SALL2, ESRRG, TBPL1, ZBTB32, SMARCE1, TFB2M, MICALL1, SMARCC1, NEUROG2, ZBTB25, TCF3, ALYREF, BTAF1, CSRP1, YY1, ZNF184, MORF4L1, ZBTB44, ASCL3, STAT3, RELB, NFE2L3, BMAL2, NFATC3, ARHGAP35, DLX1, SUPT4H1, LEF1, TRIM38, GTF3C3, ZNF521, E2F3, MEIS3, ZNF20, SAP18, ZNF287, BRD7, POU4F2, HES6, TCF4, ETV3, SERTAD1, NCOA4, NHLH2, TAF1B, TRIM28, NR1H2, PACS2, LMO7, ZNF250, ZNF592, PAX9, IKZF3, ZNF335, KCNIP4, FOSL2, RASSF7, JADE1, NR2E3, ZNF440, ZHX3, EZH1, RLIM, LARP1, ATF7IP, LHX3, ZNF408, TRIP10, USF2, PBX1, IKZF2, IGHMBP2, HMGN2, ATOH1, HOXD13, ZIC1, PHOX2A, ATF4, LZTS1, ZNF24, POU2AF1, SIX3, PSMC2, CDK7, TADA3, NR2F1, ARID3B, MSX1, UHRF1, BARX1, STAT5A, CBX8, RYBP, NR2F2, MYC, SP100, MPRIP, MEF2C, HEXIM1, EGLN1, SNAPC5, PIAS3, RARG, SAP30, TRIM8, MBD2, BCL3, RFX5, NR2C2, THRA, MGA, NCOA6, ZFPM1, IRX4, ZFAND6, DACH1, CIAO1, SND1, RGCC, MAZ, ZFAND3, SOX8, KCNIP3, MED14, BACH1, HMG20A, RORB, HOXD9, TSC22D1, NR3C2, AEBP2, TBR1, SMAD6, HOPX, TRIM27, RELA, RBL2, ZNF510, HOXB6, PITX1, EP400, MORF4L2, ISL1, DMTF1, FOXA3, ZNF414, ZBTB22, YBX1, RNF10, ZFHX3, NFYA, FOSB, AFDN, PER3, DMRTB1, HIF1A, ERF, TBP, CREG1
Column: mmc15.xlsx-Supplementary_File_S4-Unnamed_3
Caption: Supplementary Table S4Gene sets used for enrichment

Genes (363): PRKCI, PRKAA1, EPHA4, ATM, HIPK1, EIF2AK2, ULK2, BRD3, MAPK3, JAK1, TTK, EIF2AK3, TESK2, CAMK2A, JAK3, KALRN, CDK6, MOS, KIT, MAP2K2, AURKB, FLT3, CDK8, PRKACA, CDK11B, INSRR, MAPKAPK5, SCYL1, LIMK1, EPHB3, AURKA, ACVR2A, PRKCQ, CDK14, LCK, TYK2, MAST3, CHEK1, MST1R, EIF2AK1, BRD2, RPS6KA2, CAMK4, MARK4, PKN2, FLT1, PTK6, MAPKAPK3, CDK16, MARK1, TLK2, PAK6, YES1, OBSCN, NTRK3, PRKG2, STK35, EPHB6, CLK2, MAP3K7, TRIO, GUCY2C, RPS6KC1, IRAK4, ERBB3, ROR2, PAK2, RPS6KA3, FGFR1, ROS1, MAPK15, PDK2, KCNE1, AKT1, ACVR1C, VRK3, DAPK3, TTN, MAP3K2, CDK13, ABL2, WEE1, RIPK3, AXL, MAP2K7, CHUK, TBK1, PRP4K, RPS6KA6, PIM1, ILK, FGR, WNK1, CDK2, KSR1, NLK, CDK5, PAK3, MAP3K13, MAP2K5, GAK, PRKD3, TWF2, MAPK9, ATR, PRKAA2, MYO3A, PRAG1, NUAK1, SRPK1, MAPK7, MAP3K10, AKT3, STK38, RAF1, PDGFRB, MAP3K14, TRIM24, MELK, MAP2K1, MARK2, MAP4K1, RPS6KA5, CDK7, RPS6KB2, PRKCE, CSNK1E, EGFR, MAP2K3, PKD2, CDC7, WHR1, SRC, STK11, GRK1, LIMK2, EPHA7, EEF2K, TNK2, RPS6KA4, MAP3K12, CDK4, MAP3K20, BLK, ITK, OSR1, MUSK, BMX, CSK, NUAK2, HSPB8, RPS6KA1, FGFR4, TNNI3K, NTRK2, BRAF, IRAK2, CIT, DAPK1, TWF1, IKBKB, MAP4K4, EPHA1, HIPK3, MST1, TEC, MKNK2, STRADB, TAOK1, IGF1R, NEK9, DYRK1A, ABL1, WNK4, NEK6, ALK, GUCY2D, PAK5, NDRG1, CDK17, MYT1, EPHA5, EPHB2, CSNK1A1, TLK1, GSK3B, EPHB4, MAPK4, GSK3A, LYN, CSNK1G2, IKBKE, TRIM28, MAP3K3, CDK9, PRKCA, MAPK10, ARAF, MAP4K5, PKD1, IRAK1, SGK3, MAST2, ERBB2, HCK, CAMK2B, TSSK1B, NR2C2, TIE1, PDGFRA, MAP2K6, ACVR2B, PTK2, ACVRL1, CAMKK1, MAPK12, BTK, STK40, CDKL1, KSR2, KDR, DDR1, GRK4, MATK, DYRK1B, TEK, FYN, TNIK, MET, MARK3, NPR1, MAPK11, STK24, TXK, MAP2K4, ERN1, BRD4, FES, MAPKAPK2, BUB1, TAF1, SRPK2, MINK1, PRKX, TP53RK, LATS1, MAPK14, PDPK1, NTRK1, BCR, PRKDC, PLK4, DAPK2, PRKCB, GRK3, MAP3K5, RIPK1, CSNK1G1, ROCK1, HIPK2, SGK1, TRIM33, MAST1, CHEK2, PRKCZ, ERBB4, ZAP70, SMG1, FGFR3, EPHA2, TAOK2, MAPK6, DMPK, PKMYT1, FLT4, ACTR2, RIPK2, EPHA3, MKNK1, NEK2, STK3, CAMK1, TRPM7, BRDT, NRBP1, GRK6, CSNK1D, STK36, EPHA6, MAP3K8, EPHB1, BMPR1A, PKN1, ULK1, NEK1, FASTK, RET, CAMK2D, PRKCH, PLK3, TGFBR2, PRKD1, PAK4, MYLK, MTOR, MAP4K2, NPR2, PLK2, PDK1, MAPK1, AKT2, OXSR1, TRIB3, PAK1, FER, MAPK8, BMPR2, RYK, SYK, JAK2, PRKCD, CDK12, PTK2B, ACVR1, TYRO3, INSR, CAMK2G, CSNK2A2, CLK1, STK4, GRK2, PIM2, CASK, TGFBR1, BMPR1B, TRRAP, CDK3, RERE, GRK5, CSNK2A1, MAP3K4, AMHR2, PRKG1, SCYL2, DDR2, MAPK13, MAP3K11, CSF1R, IRAK3, DLK1, BRSK1, EPHA8, PRKD2, PLK1, STK16, PRKCG, PBK, MERTK, RPS6KB1, ACVR1B, FGFR2, STK39, BUB1B
Column: mmc15.xlsx-Supplementary_File_S4-Unnamed_4
Caption: Supplementary Table S4Gene sets used for enrichment

Genes (233): CNR1, TNFRSF1A, OXTR, GPER1, OXGR1, MC5R, ADRA1A, LPAR3, GPR55, NPBWR1, MCHR1, GPR119, FCER1A, CALCR, ACKR3, ICAM1, HCAR2, ITGB7, LTB4R, SIGMAR1, CRHR2, S1PR2, NPY5R, P2RY11, APP, ITGAM, PROKR2, SSTR5, SSTR4, ITGA2B, P2RY6, DRD2, SUCNR1, PTGFR, AVPR1A, MTNR1B, PTGDR2, HTR6, GHRHR, F2RL1, MC4R, ITGB1, CX3CR1, MC3R, HTR4, P2RY14, NPR3, NPY1R, FPR1, GRM2, CCR3, BRS3, HTR1E, ADRA2B, CALCRL, HTR5A, TNFRSF10A, CHRM3, MLNR, ITGA5, MTNR1A, NPFFR2, RHO, TACR2, HRH3, ADORA3, FPR2, PROKR1, VIPR2, CCR9, TACR1, NMBR, SORT1, HTR2A, CXCR3, SSTR1, CCL2, ADRB1, GRM8, ITGB5, OXER1, HCRTR2, ADRA2A, RAMP1, LPAR2, OPRM1, IL2RA, AGTR2, TRHR, GALR1, KISS1R, BDKRB1, CXCR5, NPFFR1, IGF2R, GLP1R, VIPR1, FSHR, HTR1F, ADORA1, NPY2R, CCR5, TSPO, ADORA2B, NGFR, GRM7, LPAR5, HTR1D, RXFP1, P2RY1, HTR2B, MC1R, ITGB3, AGTR1, S1PR3, PTAFR, OPRD1, OPRL1, ITGAL, EDNRB, TAS2R31, DRD4, GCGR, ASGR1, ADRB2, NRP1, CHRM1, GIPR, CYSLTR2, GABBR1, DRD3, ADRA2C, GNRHR, PTGIR, HRH1, RXFP3, SSTR2, NTSR2, HTR7, FFAR1, PTGER1, CCR6, TACR3, MCHR2, P2RY12, CD22, HCAR3, GALR2, S1PR5, CCR2, OPRK1, ITGAV, CHRM5, HTR2C, CRHR1, NTSR1, CCR4, APLNR, P2RY4, DRD1, SSTR3, PTGER2, CHRM2, GABBR2, GPR17, LTB4R2, S1PR4, F2R, GRM3, CXCR4, UTS2R, CYSLTR1, TLR2, GRM1, GALR3, GHSR, CCKAR, PLAUR, GRM4, HTR1B, CCL5, FFAR2, AVPR2, TLR4, C5AR1, LPAR1, ADRA1B, RAMP3, HTR1A, CCR8, ADRA1D, RXFP4, GRM5, EDNRA, S1PR1, EPOR, CASR, ITGB6, DRD5, AVPR1B, ITGA4, QRFPR, HCRTR1, TBXA2R, PTH1R, BDKRB2, GPR35, GPR142, HRH4, CXCR2, HRH2, TLR9, GRM6, PTGER3, CCR1, FCER2, PTGER4, GRPR, CNR2, GPBAR1, CCKBR, TAAR1, MC2R, ADORA2A, SMO, ADRB3, P2RY2, CXCR1, TLR7, CHRM4, SCTR, PTGDR, NPSR1
Column: mmc15.xlsx-Supplementary_File_S4-Unnamed_5
Caption: Supplementary Table S4Gene sets used for enrichment

Genes (1323): MTNR1A, BDKRB2, ITGA7, CHEK1, FKBP1A, NUP153, IGF1R, F2RL3, PRTFDC1, PAPPA2, CHRM3, F12, IMPA2, KCNQ1, F11, MAN2A2, CNOT6, CD6, FZD1, EID2, CCR5, RARA, PTGIR, PTGER3, SCYL1, COQ6, GRK6, ITGA11, NFATC4, ITGAV, MATK, KCNJ9, KCNA5, SSTR4, F13A1, PTP4A1, SLC4A3, SYNJ1, PMPCA, TOP2A, ADAM17, LOXL4, MIPEP, CDK11B, LYN, TG, CSK, INPPL1, TACR2, TAB3, LPAR1, GALR2, PLK4, PYCARD, XPNPEP1, NRIP2, DHFR, SLC3A2, PI4KB, GCGR, PTPRF, FZD6, GABRR2, CSNK1G2, TAB2, PDE4D, MARK2, SLC25A4, PLCG2, ADCY6, SLC2A2, HTR2B, AKT1, ADRB3, FLT4, ADAM23, IKBKE, SERPIND1, GRM7, TGM2, KCNQ5, PSMB10, PRKD1, SCN8A, MAP3K11, CDK7, TXNRD1, MAP3K20, MAPKAPK2, HTRA1, NEK1, GRID1, TLK2, ADA, MAP4K5, PIK3C2B, ATP2B4, RPS6KA5, ECE1, ABCA1, KCNQ2, TXNDC17, GSK3B, RXFP4, GRIA4, ANGPT2, MAST3, TRMT1, NMT1, CDK8, MC3R, TNC, RPS6KA6, CDK14, CASP3, RPS6KA4, MAPK7, ARSL, ESRRG, F11R, VWF, MMP1, FUS, STK24, PLCD1, KCNA3, HTR1B, ALK, CRHR2, YAF2, DRD2, NR2C2, GRM6, MDM2, EPHB4, BLMH, OBSCN, ASH2L, AKT2, KISS1R, FGFR2, ITGAX, DUSP23, RFX1, CCR7, ACE2, PTPRC, CDC25C, GRK1, SLC25A38, NFKB1, SCYL2, POLR1D, RPS6KA2, MAP2K3, TRIM9, FKBP8, ITGB6, ITGA9, APEX2, CARM1, CALCRL, PPARG, GPR37, EPHA5, ADGRL1, USP8, CRADD, CCR9, PORCN, MAPK6, RXFP2, FZD7, OCRL, AMHR2, CSNK1D, NPY2R, MERTK, FKBP5, TUBA4A, PKMYT1, PRKAA1, FKBP4, TIE1, HTRA2, GABBR2, OPRL1, OPN1MW, PLTP, NR0B1, RORA, INPP5D, GRN, METTL1, AGTR2, RPS6KA1, DDR1, DAB2, DRD3, FNTB, ACVR1C, CATSPER1, CUL9, KCNAB2, TUBB4B, ROS1, KLKB1, LPA, HEXIM1, OAT, MKRN1, RIPK3, GUCY1A2, PPIB, BID, ADCY8, MAPK14, IKBKB, CACNA1B, GAD2, SERPINA3, CCS, PIH1D1, CLCN5, NPFFR1, C2, CD163, MMP14, LRP1B, CA12, PRKG1, HSD17B10, IRAK4, SERPINB6, SLC22A11, FKBP10, TAOK2, PDK1, DUSP19, PRSS2, MAPK8, PTGER1, GRIN2C, INPP5K, EIF2AK1, PIK3CD, GNRHR, CASP4, DMPK, MAP3K5, P4HB, HSP90AB1, TUBA1B, PTEN, CDC25A, PARP2, CLK1, ADAMTS4, RANBP10, PTPN6, ADCYAP1R1, AREG, PDZD2, CXCR2, VARS1, TRIM16, RBM12, TRPM7, PAK4, SVEP1, MDM4, THOP1, TAOK1, F2RL1, MMP9, PLCB3, PIK3CA, KCNK9, DNAJC10, ABCB1, EPOR, TGFBR2, TBXA2R, RPS6KA3, CASP1, P2RY12, NPR3, LPAR2, RXRG, CDC25B, PAK2, PTPRU, GZMA, NLK, NMT2, CDC7, PGR, DHRS1, PDPK1, MAP4K1, GRIA1, MKNK2, ATP2B1, TRPC5, SLC22A5, PLA2G1B, TMPRSS6, TLK1, AIFM1, ITGAD, DRD4, NR1H4, BMPR2, MC5R, GRK3, PAK3, NR3C1, SLC2A4, KCNK3, CASK, DUSP9, GRIK3, SERPINF1, STK35, MMP11, SLC2A1, RNF31, NOS2, GANAB, ADRA1B, FZD9, CENPE, PTPN13, TRIB3, MAP3K13, AGTR1, SYK, PCM1, SCNN1B, HTR1F, TERT, MAPKAPK5, ROR2, GSK3A, RAD50, HNRNPUL1, MRGPRX2, PRKCH, HSP90AA1, DIAPH1, RET, GRK4, HCK, TRIO, PRKX, SLC22A4, HSP90B1, TGFBR1, TSHR, ADAM9, MCHR1, PLCE1, ADRA2C, NR4A2, GLRX3, VAV3, GABBR1, ABL1, CD5, SLC33A2, MAP3K8, BUB1B, SCNN1G, ITGB7, SERPINB2, DDR2, EML4, TNNI3K, PDIA4, PIK3CG, GPX1, ALDH2, ILK, TNKS2, JAK1, STK36, TRIM5, SMARCD3, CTSL, CELSR3, DYNC1H1, SCN4A, CR2, SERPINC1, WFS1, ITGA2, PLA2G10, BRAF, CMA1, SERPINA4, TGS1, FLAD1, PRKD3, ITGAL, TRPC3, CLSTN1, MYLK, BOC, HGF, APEH, NR0B2, PIK3CB, PHF12, ADORA2A, C5AR2, PLK2, MST1R, PLCB2, POLR2C, TAP1, SERPING1, FBP1, CDK4, PTPN14, ESR2, ADGRB2, CEACAM1, TOP2B, FZD5, MAP3K14, RYR2, FGB, HNRNPC, UCP2, CTSC, NR1H2, ABCC9, GNMT, PKN1, SLC6A4, GRIK2, MAP2K5, TLR2, TTK, KCNJ10, PRLHR, GPR26, GLRA2, ITGA1, RHAG, NR6A1, ITGA4, PTPRK, UQCRC1, CCR3, PLK3, SH2D3C, XCR1, F2R, PRSS1, PTH1R, PRIM1, KIT, MLH1, LATS1, MEP1A, TRIM62, NOS3, MINK1, ITPR3, STK3, DRD1, SLC6A3, TYK2, KCND1, MID2, CXCR4, BMX, PPID, TRIM39, PIM1, RIPK2, CDK12, BUB1, TRIM69, GRM8, CSNK2A1, IRAK1, HPR, CASP9, NR4A3, FLT1, POLR1C, TP53I3, ITIH2, FGFR3, CELSR2, RGL4, MAN2B1, SLC9A1, CNTNAP2, ASIC3, MARK4, RARG, PRP4K, GAK, VCL, PTPN2, CALCR, BAD, FZD3, FGFR1, CELSR1, STRADB, TYRO3, SCN2A, ITGAE, CDK17, MAST1, EPHB2, CFB, NR5A1, NPR1, KCNJ12, CAPN2, AKR1C3, PDIA3, NR1D2, CIT, MAP2K4, TRMT2A, STK16, NRDC, KCNB1, HNRNPU, PTPRM, LIMK1, ABCC2, CCR6, TRAP1, SERPINE2, TRIM65, BCL2L11, MASP1, SLC22A9, GPR143, PTGER2, RTN4IP1, GPR151, PTPN5, DUSP7, PRKCG, S1PR2, ESRRB, TPH1, MAP3K2, DNAJC13, SLC9A3, SERPINA1, CNTNAP4, GRID2, RHO, NPY1R, S1PR3, ITGA2B, PTPN11, TUBA8, CLK2, RARB, ALOX12B, RAF1, DNASE1, RXRA, REL, RNF135, MMP2, PTPN1, C1R, NPY5R, TRPV6, SSTR5, OPRD1, RBM5, SERPINB13, SMPD3, HNF4G, MAP4K4, NR2E3, EIF3C, RORC, MAPKAPK3, EPHA7, FN1, ZAP70, ITFG1, RAB38, ADCY5, KCNJ4, CDX4, TUBG1, TRIM27, PRKACA, PTPN7, KEL, CSNK1G1, PTGFR, HNF4A, PRKCB, GUCY2D, PRMT1, FFAR1, CLCN3, FANCA, MAPK10, PDGFRA, TXNL4A, ITGB1, CNGB1, IRAK2, TAF15, TH, TXK, MAP2K1, STK39, DDX1, ATP2B2, PTPN12, SPTAN1, MST1, KLK6, PRDM1, NEK9, ADRA2B, ACVR2A, PTPN3, MID1, SRPK1, F2, HSD17B14, INSR, PROC, MMP25, CHAT, ITGA3, AURKB, C5AR1, MEP1B, CYB5R2, CASP8, CAMK4, MTMR4, KCNJ6, TDP2, HRH4, ACHE, CPB2, GRIN2D, PDE1A, CHRNA7, MCL1, CNGA2, GRIA3, TXN, F9, COL6A1, TACR3, OXSR1, APEX1, EPHB6, ITGB4, ESR1, FAP, GRK2, NUAK2, PRKCZ, FYN, SLC22A1, BTK, MLNR, MAP3K12, RDH11, TSSK1B, PIM2, SMO, PDCL, ATM, AGTPBP1, PTPRH, STK4, SSTR2, HABP2, MELK, C3AR1, DUSP3, FKBP3, ADRA1D, ITGA8, PLA2G2A, ARHGEF7, MALT1, RPS6KB2, PRTN3, TXNDC11, POLA1, RANBP9, ENPEP, KCNJ1, PTH2R, COMT, GRIN1, RNF111, CHEK2, CCR4, AIP, NEK2, FER, BCL2L1, HTR1D, PTPRE, RABGGTA, TRPC4, MYCBP2, ELOA2, BAX, RHOD, SOS1, KCNJ11, TFE3, PTPMT1, GRM5, DAPK3, CASR, PARP10, CSAD, SLC4A8, APOB, ZMYM6, SYNJ2, VDR, PTPRR, PI4K2B, ADAM15, RPS6KB1, IMPDH2, CAD, NR1H3, EIF2AK3, GPX7, PAK5, TAP2, RYR1, GPLD1, DPP4, ST14, BAK1, ERBB3, MAP2K6, PRKCE, CASP6, NR1I3, JAK2, GRIK5, KCNMA1, ADAM19, TP53, DUSP10, ZNF101, NR5A2, CASP14, CACNA1C, CDK5, HTR6, OPRK1, RELB, RPS6KC1, CAMK2G, INSRR, PTPRZ1, EGFR, DUSP12, INPP5A, ZNF467, EPHB1, SERPINE1, SLC4A7, PTPN18, ITPR1, HTR2A, GLMN, GPR17, FSD1, PRKCA, ABL2, MC4R, NLGN1, KHSRP, EWSR1, TUBA1A, TRIM17, GRIN2A, PRKG2, BMPR1A, CCR10, CPNE4, VIPR1, PRKCD, DYRK1B, CHRM4, IGFBP7, ADAM12, S1PR5, PTPN4, CBR3, GABRG2, ADAM10, RORB, CNR1, FKBPL, CDK16, CTSE, TACR1, PDIA2, PTPRS, CSNK1A1, TUBB2B, ATR, MME, NFAT5, RBM10, NFATC2, ACVRL1, ADRA2A, S1PR4, HTR1A, ATP1A1, OPN4, OFD1, CHRM5, DUSP4, HOMER2, IARS1, NR1D1, GHRHR, PREP, MAPK15, THRA, NPFFR2, BSPRY, PTPRJ, GRIK1, ADGRB1, AGT, PCMT1, HCRTR2, RANBP2, TESK2, PTPRA, MARK1, HP, PTK2, BCL2A1, ITK, GPR39, CCKBR, PRMT2, ZRANB2, ADCY10, F7, CTSB, TRIM21, BCL2, RIPK1, LHCGR, CDK2, EPB42, NANOS1, CTSD, PAK6, SERPINB8, WARS1, TRPV4, MKNK1, CCKAR, MAS1, PTPRN, SGK1, MMP13, CTSG, BMPR1B, SERPINA5, LSR, ROCK1, EPHA8, TRIM22, TRIM46, NTRK2, CAMKK1, LTA4H, RGR, KCND2, TOP1, CPNE1, ADAMTS1, PPIA, MAP3K4, IDE, HMGCR, P2RY1, PLCG1, ITGB5, TNIK, CTSS, ULK2, ERN1, AMY1A, ADRA1A, LTB4R, KDM1A, GZMB, ITGB2, ITPR2, PLCD4, GHSR, TP63, TUBA3C, KALRN, MET, FFAR2, UBD, PARP1, PCDHA4, TNK2, NR3C2, MC2R, WEE1, CHRNA1, CHRND, ARAF, CSF1R, TRIM11, KLK1, ZBTB48, JAK3, MAP3K7, ACACA, KCNJ15, UCN, GALR1, HMG20B, MC1R, TNR, TRHR, RABGGTB, KCNJ2, FNTA, PTAFR, CAMK2B, MATN1, PRKAA2, SERPINH1, CAMK2D, FES, ODC1, PRKN, CETP, HRK, SLC4A1, TP53RK, CRHR1, TK1, TRPC1, TRPC6, PLAT, SOD1, ACVR1B, MARK3, AVPR1A, PLG, NLGN3, HTR2C, P2RY2, COL7A1, ANTXR1, BRSK1, PRKCI, F2RL2, CDK13, PLK1, SCN5A, ASIC1, MAPK1, NTSR1, LBP, LIMK2, PDK2, CACHD1, MAPK3, AR, CSNK1E, CTNND1, TBK1, MAPK12, CACNA1D, RYBP, PPARD, MAP3K10, FZD8, NR2F6, RRM1, RELA, GRM4, NR2F1, PIK3C3, CFLAR, GLRX, MED12, GRM3, PRPS1, NFATC3, TRIM25, ERBB2, CMKLR2, CHUK, S1PR1, MAPK9, BACE1, PAK1, FGA, SGK3, TRIM6, MAP4K2, C1S, VIPR2, SSTR3, ANK2, HIPK3, ALOX12, MCHR2, MMP3, CCR2, AXL, PPP3R1, GABRA1, SRPK2, IRAK3, TRIM51, METAP2, OPRM1, NUAK1, RXFP1, PTPN23, CHRNA4, ELANE, CASP10, PKN2, SPHK1, CDKN3, ITGB8, MEFV, DUSP5, AVPR1B, PLCB1, NEK6, ALOX5, FZD2, OPN1LW, TTN, EDNRB, SLC9A5, ADGRL2, GRIN3A, CACNA1A, GPR183, MTNR1B, GRM2, CSNK2A2, ITGB3, PTPRN2, SUPT16H, OXTR, EPHA2, MAP2K7, GRK5, ADAMTS10, ACTL6B, ASIC2, NLGN2, ITGAM, PTPN21, VRK3, KCNA2, ADRB2, TRRAP, ERBB4, PTGS2, NFKB2, PPIE, CDK6, HERC1, NDOR1, MMP16, HIPK1, PTPRO, TMPRSS3, RXRB, CDK9, NR1I2, FGR, YES1, SLC25A6, CAMK1, TP73, KSR2, POR, CDK3, PDE3B, FGG, STK40, EPHA6, GLP1R, ACTL6A, CBL, CASP5, CTSK, PPIG, RPL4, NISCH, CAPN3, DUSP16, LGALS3BP, ANGPTL1, DRD5, EIF6, AGXT, PLAU, SCTR, POLD1, MOS, TEC, TUBB, DAPK1, EPHA1, SDCBP, MGMT, CNTNAP1, SHARPIN, SCNN1A, DUSP6, REV3L, EIF2AK2, CXCR5, ULK1, DUSP1, MTMR9, SSTR1, GPRC5C, CELA1, FPR2, PTK2B, MAP2K2, ITGA6, ANTXR2, PI4KA, GABRR1, PDGFRB, RBFOX2, PRKCQ, MTOR, CCR8, PPARA, SMG1, ITGA10, SRC, SLC18A2, AVPR2, IRF9, DYRK1A, ITGA5, HCRTR1, AURKA, FGFR4, GABRB3, GUCY2C, EPHB3, PTPRG, MAP3K3, DAPK2, KSR1, KLK2, GRM1, TRPV1, NPR2, TINAGL1, SERPINF2, MAST2, GLP2R, NTSR2, WNK4, ABCF3, PTPRD, EPRS1, PTPRB, NRBP1, THRB, MYO3A, TUBB2A, GAPDH, CFTR, PTK6, NUP210, GAD1, ATP2A2, F10, ZDHHC3, PBK, SERPINB9, TAF2, TUBG2, FPR1, AKT3, NTRK3, HTR7, CAPN1, PDE5A, RDH5, NFATC1, CCR1, NOS1, CCT2, BMP1, STK38, NTRK1, ACE, ASB2, RYK, SPSB1, TBC1D1, MAPK11, NR2F2, GRIA2, HGFAC, MAPK13, CPE, WWOX, FZD4, TEK, MMP7, GABRB1, HIPK2, CNKSR1, PA2G4, LPL, GRIN2B, CHD1, PTGDR, LCK, ESRRA, HRH2, STK11, CHRM2, ANGPT1, GABRB2, NR2C1, MATN2, CASP2, WNK1, KCNA4, POLE, EPHA3, NR4A1, GPR135, ADORA1, TSPO, BLK, EDNRA, ENC1, CNR2, PRSS23, MAPK4, SLCO1A2, CASP7, ACVR1, BDKRB1, HNRNPA0, ERAP1, PDE4A, MPP2, PLXNB2, FSHR, REN, PTP4A2, CA2, EPHA4, TRIM38, TXNDC9, CHRNB1, CDKL1, ACVR2B, KLK3, CHRM1, LNPEP, PDIA6, HTR3A, PTOV1, TRIM41, PAPPA, LPAR3, ADRB1, KCNH2, FKBP2, ADORA2B, KCNA1, UCP3, FLT3, CXCR3, CAMK2A, RRH, PTPRT, MUSK, TUBB3, PRKDC, KDR, PRKD2
Column: mmc15.xlsx-Supplementary_File_S4-Unnamed_6
Caption: Supplementary Table S4Gene sets used for enrichment

Genes (973): GABBR2, CTSG, TRAPPC2, PDE4A, CSNK2A2, HTR1F, AGXT, SYK, CFTR, GPHN, G6PD, CDK8, GRIA1, FKBP3, PPARG, HMOX1, CPE, LTF, NAGPA, KCNJ6, HSPG2, ADRA1A, CRP, PPP3CA, SCTR, POMC, LGALS3, FTL, PTH, NDUFA2, PRKAR1A, TNFSF13B, GNG2, SCNN1A, HLA-A, MT-CO1, CCKBR, CANX, NOS3, NADSYN1, PLA2G4A, RABGGTA, BRAF, RHOA, CHRM4, SLC6A4, B2M, XIAP, KCNQ1, SERPINB6, NPR1, SCN4A, UPP1, BCL2L1, NCOA5, AMBP, DNMT1, RET, IKBKB, HLA-DRB1, IGFBP3, FNTB, APOE, ACE2, GPD1, CFL1, PDE1A, SMPD3, VDAC1, SLC22A11, HCK, NDUFS7, CD55, SERPIND1, GABBR1, GRIK5, ATP5F1C, DRD3, PLG, GRIK3, TOP1, TUBB4B, F10, S100A1, ITGAL, PTPRE, KCNQ2, SDC2, GHRHR, PAPSS1, VCAM1, POLA1, IL2RB, GSK3B, KCNJ1, DCK, SNU13, L3MBTL1, UROD, F9, CD3G, HTR7, GLRX, MMP9, ERN1, CD4, SLC2A1, PPIG, CTSB, LPA, MAPK12, AURKA, TOP2B, NAE1, NTRK2, F2R, RPL8, SYT2, DAPK3, OAT, S100A7, SMS, SLC1A6, POLE3, PTPN11, PPP2CB, KRT7, FGFR3, CP, ANG, COL2A1, TBXA2R, IDH3B, ATP5F1A, GABRR2, CDA, CCL8, TUBA3C, KIF5B, PTPN1, ADAM17, CEACAM1, WARS1, CDC25B, EGF, FCGR2A, FYN, MT-ND1, ITGA2B, ALAS1, GAD2, PSAP, COPG1, SNAP25, FGF4, APOH, QPRT, IFNAR1, PTGDR, CHRM3, GNB1, WEE1, AFG3L2, CAPN1, HDAC4, MAP2K1, LCT, ADRA2A, PPIA, NISCH, SULT1E1, SYTL4, SAT1, VDR, CD80, IMPA2, PRDX2, PROS1, PDPK1, IL2RA, NGB, ADCY5, EGLN1, GSN, ITGB3, APCS, NAGK, DARS1, SLC22A5, PTGS2, NEK2, CSK, MDM2, PROCR, GCSH, CASP3, CMA1, APP, ST14, GABRB1, BCL2, MAPKAPK3, SKP1, AQP1, HNF4G, CCKAR, CACNA1B, RARB, PLA2G2A, GSTM4, IFNGR1, GRM2, TUBB3, F3, PTPRS, IGF1R, PRSS1, GRID1, CD3D, GUCY1A2, CCL2, MTNR1A, CSF1R, EEA1, RXRG, FGF1, RDH5, COX5A, GABRR1, DAPK1, PCYT1A, LRP1, PDK2, ARPC1B, CXCL10, FLT1, RPS6KA1, EPRS1, ELN, FOS, CCNA2, UQCRQ, RLBP1, THBD, NR0B1, PHGDH, GRIK1, IFNAR2, CREBBP, PITPNA, B4GALT3, AGTR1, MMP11, MMP1, GNRHR, AMHR2, NARS1, PYCR2, STAT5B, FTH1, ACP3, RPL11, RXRB, PRNP, BACE1, DRD2, ACAN, TUBA1B, CACNB4, APEX1, NDUFA13, TNK2, LIG1, CACNA1C, HIF1AN, NR3C1, CHEK1, PIM1, NR1I3, PPP3R1, HIF1A, KCNA1, AFDN, CLEC3B, AKT2, OGDH, POLE4, HDAC2, TH, TRAPPC6A, ACVR1B, CDK6, RABGGTB, ATP5F1B, PREP, ECE1, CHRNA7, SCN5A, ADRA2B, PSMB6, KAT2B, CSF3R, CCR5, IRS1, CHRNA4, PIK3R3, AR, CHRM5, LDLR, PDHB, ADRA1D, CTLA4, ACACA, SERPINA5, VDAC2, NDUFA5, MTNR1B, TLR8, PDHA1, SLC6A3, TTK, PTGER3, F8, ADORA1, ESRRA, THRB, FCER1G, GRM3, ODC1, GZMB, NR3C2, CDK2, POLE, FCGR3A, NPY, ZAP70, ARPC4, RRM1, SCARB1, SERPINB2, TGFBR1, PTPN4, GRIN2B, CUBN, TUBG1, ITPKA, KCNMB1, MS4A1, HTR3A, CASR, P2RY2, LCN2, C3, WAS, AGTR2, HLA-DQA2, EDNRB, CDH5, RAC1, GAD1, DGKD, PLAT, MC2R, AXIN1, PDE3B, S100A4, EPOR, RAD51, ITGB1, HDAC8, DPP4, GRIN2A, PPARD, C1QA, CHM, CACNB1, LDHA, NCOA1, FCGR3B, UQCRB, PIK3R2, NDUFV2, IL1B, PKM, CKMT2, RAMP1, GCH1, METAP2, PAICS, DDAH2, PLEKHA4, HSP90AB1, PTK2B, ACHE, MMP3, PRTN3, HGF, TRIM13, IL11RA, TNFRSF1B, TNF, EIF4E, PTK2, XRCC4, CHD1, HSPA1A, ADORA2B, F5, ADA, POR, TYK2, AVPR1B, SAT2, EPHA2, KCNJ11, FCGR1A, MAPK8IP1, PRKCQ, FCER1A, MT-CO2, SNRPA, NME2, ACVRL1, MAPKAPK2, PRG2, HK1, AVPR2, IL2RG, HRH4, MDH1, SLC25A6, SCNN1B, LTA4H, MMP25, CALR, GLYAT, MTOR, PTH1R, LPL, CA2, EPHB4, ESR2, ACTR2, PAEP, GRM1, CTNNB1, INSR, PIK3CD, AKT1, PIK3CA, SSTR2, MAPK3, MMP13, HLA-B, TUBB2B, PTGIR, OXT, C1R, PCSK1, GLUD1, PLA2G1B, CDK4, CASP7, TEK, PLOD3, NTRK1, TGFB1, RB1, FFAR1, ERBB2, KCNE1, PSMA1, PPBP, HSPA8, GNAT1, PIK3R1, VTN, CACNA1A, MAPK1, DHFR, MED1, PLD1, PSMB5, KCNH2, ARPC5, CTSD, KARS1, DUT, CYCS, RRM2, CBS, FPR1, CASK, P4HA2, LCMT1, SELE, NPR2, CKB, MMP16, OPRD1, EGLN2, KCNK3, PRKAA1, RCVRN, GCGR, PFN2, COL1A2, ASIC1, HTR6, HARS1, CDK9, HTR2C, PIK3C3, CAMK4, PDC, DNPEP, ACP1, SCNN1G, SUCLG1, TLR7, FCGR2B, CRH, ACTA1, THRA, GNGT1, C1QB, TREM1, CCND1, MAPK9, CSNK1G2, PPP2R5C, LYN, S100B, F7, IFNGR2, PKIA, GLP2R, CSF2RA, KIT, NMT2, GSTO1, SELP, GRM5, KCNK9, IMPDH2, CNR1, SLC2A2, SLC25A4, TUBA1A, MAPK14, A2M, ACTR3, MDH2, PPP1CC, FNTA, MAPK8, OGFOD2, PEBP1, HTR1B, LY96, VEGFA, PLEKHA1, HNF4A, ARPC3, ACVR1, RHO, CAPNS1, CXCL12, TFPI, PRLR, PF4, CKM, FSHR, CD86, GABRB2, PDE4D, PIK3CG, RSL24D1, SERPINE1, TPH1, FBP1, RAB9A, HSPA5, COMT, PSMA5, UCK2, GRIK2, SLC8A1, SAA1, ABCB1, TUBA4A, MET, KLK6, ANXA1, GRIN2C, SGK1, PTGFR, GET3, SRC, NR5A1, MAP1A, DDR1, RENBP, S100A11, ANXA2, PTGER1, NID1, CALM1, TXNRD1, IL6, CAMK2A, GRM7, IRAK4, CTSK, KLK1, CDK7, THBS1, SERPINA1, EGFR, HSP90AA1, ENPEP, KCND2, TRPV1, TRDMT1, CSAD, PSMB1, IGF2R, JAK3, GRIN2D, HBA1, HTR2A, SERPINC1, CD2, DMPK, BTK, MERTK, CSNK2A1, NRP1, ABL2, LTA, IGFBP7, SLC9A1, GPX1, ADRA2C, GOT2, SUMF2, HTR1A, MAP2, PPARA, ADRA1B, SIGMAR1, ADRB1, GRM4, IL2, JUN, GRIA3, CXCR4, FGFR2, IL3RA, GLP1R, NTSR2, TNNI3, ESRRG, SOD1, HSP90B1, DGKA, LHCGR, HRAS, HTR1D, FKBP1A, RAMP2, CDK5R1, TGM2, NR1H3, TNFSF11, NOS2, CD46, TAP1, PARP2, PHYH, RARA, ABCA1, IL3, ASRGL1, PRKCB, RDH11, PVR, PSMA3, ALOX5, LRP2, DRD5, CREB1, PSMA4, CGA, AIFM1, NDUFS2, RORB, ATP1A1, S100A2, ESR1, ACE, MT-ND4, ARG1, TPI1, TUBA8, PLIN3, TLR4, KRT8, SSTR5, REN, IDE, CTSS, GHR, COL3A1, PPP2R2A, MGMT, OPRK1, ITGA4, NFKB1, OPRM1, ALDOA, GRIN3A, GABRG2, VAMP2, NDUFS6, PLD2, PDE6G, PRKCD, RTN4R, PSMD1, PPP2R1A, NQO1, TNFRSF1A, GJA1, ELANE, SSTR1, GLRA2, PCMT1, TSHR, KIF11, ATP6V1A, NOS1, TSPO, INS, MS4A2, ABCC2, IARS1, MRTFA, PRKCI, ABL1, NT5E, COXFA4L2, GSTP1, HSD17B10, FGG, TLR2, GRID2, GNMT, NFKB2, NME1, PRKACA, LCK, ALDH2, FURIN, DSTN, GNAS, F13A1, KRAS, DRD4, PIN1, EDNRA, ALK, SCGB1A1, INCENP, HDAC6, PON1, KDR, NMT1, POLE2, DAPP1, PTPRB, NR1H4, FGFR1, ADRB2, PRKCA, CD3E, HDAC1, ALPL, PDK1, SHMT1, UQCRC1, SETD7, PFN1, TK1, RAMP3, C5, CA12, ACAT2, HDAC9, CFB, IGF1, NGF, NR1H2, PAFAH1B3, GRK2, CAD, CNR2, OPRL1, PSMB4, FGFR4, CD247, KCNMA1, CTSL, PPP2CA, NPY2R, RYR1, CELA1, GRIA4, TUBB, HINT1, RARG, CCL5, GPI, ADORA2A, NFE2L1, AHR, CD59, MME, SCN2A, SMPD1, CAMK2G, HRH2, FDPS, NRIP1, PRKAB1, GABRB3, MAPK10, CAST, PLAU, MMP7, GGT1, MMP14, CAT, FLT3, TGFBR2, NPR3, S100A13, ARF1, PPP1CA, CAMLG, CALCR, PSMB7, FGB, PSMD2, ANXA3, EEF2, IL6R, AURKB, NPPB, SST, TACR1, IL12B, GABRA1, SIGLEC7, PCSK2, ADCYAP1, PLAUR, ROCK1, NR1I2, CEACAM5, CAMK2B, S100P, IDH3A, DYRK1A, IFNG, BAG1, VWF, ASIC2, ASGR2, ARL5A, EPHA7, KCNJ12, P4HB, IDH1, PARP1, POLB, RAP2A, COL1A1, SUCLG2, CLK1, CDK5, PDE5A, HMGCL, DUSP23, GLUL, P2RY12, APAF1, DRD1, CYTH2, CACNA1D, GAPDH, SLC22A4, AMY1A, ITK, ADRB3, VARS1, CSNK1G1, BDKRB2, POLA2, GRB2, CHAT, PDGFRB, GRIA2, HTR2B, ABCC9, IL1R1, HDAC7, NDUFB9, RHOB, PTGER2, GRK3, NDUFA6, HMGCR, NCOA2, FGA, PDGFRA, SRPK2, FHIT, MIF, MMP2, AVPR1A, TRAPPC4, HMOX2, PLK1, CTBP1, JAK2, GP1BA, TLR9, ITGB2, F11, F2, CASP1, PPIB, PGR, CHRM1, PGD, TOP2A, CDK16, GRIN1, RXRA, ARAF, CSF2RB, C1S, GLS2, ITGAV, FGF2, PROC, SLC18A2, SDHC, ARF6, AKR1C3, GRM8, HDAC3, YES1, TP53, GPX7, FLT4, ICAM1, OXTR, RBP1, CHRM2, RAF1, PSMA7
Column: mmc15.xlsx-Supplementary_File_S4-Unnamed_7
Caption: Supplementary Table S4Gene sets used for enrichment

Paper: PMC9040018 (part 4 of 4)
